Paper: PMC12232717
Gene lists read by software from the paper's tables and supplementary files (Rummagene). Names were converted to human gene symbols, whatever the organism studied; row order is not kept.

Column: pnas.2425537122.sapp.pdf-1-RSPO3
Genes (23): LRP11, CLPS, UST, TXNDC5, COL9A1, GMPR, DLK2, CLIC5, TREML2, SH3BGRL2, IL22RA2, RNASET2, PLG, MANEA, MYO6, ECI2, PTK7, METTL24, VNN2, TREM2, ASF1A, CD109, SMAP1

Column: pnas.2425537122.sapp.pdf-2-Unnamed_0
Genes (42): CDC42BPB, EVI5, ABCB9, PARP10, ECHDC1, SLC44A2, MTHFR, SHMT1, ICA1L, ZC2HC1A, LLGL1, PREX1, WARS1, DOC2A, CAMK2G, HLA-DRB1, ACOT7, VKORC1, PDE2A, CARM1, LMAN2, RAB24, HMGCL, FAM120B, POGLUT1, PIK3IP1, HLA-B, PSMB9, SKIC2, TMEM132A, GIMAP4, ACLY, LRP4, PANK4, AUH, TSFM, MBLAC1, GALC, MERTK, DDAH2, TRAF3, CARMIL1

Column: pnas.2425537122.sapp.pdf-3-TYW5
Genes (45): ULK3, TMA7, CORO1C, RHOQ, SSH1, ASAP3, GDPGP1, PTPMT1, FUCA1, TREX1, CLIP2, SLC7A6, RNH1, LZTFL1, ALCAM, GLB1, GTF3C3, SCGN, FYCO1, GNB1, CHI3L1, ARB2A, VAT1L, ALDH16A1, OSBPL11, SBF2, ORAI2, WBP2, ATP23, TXN, TTC5, EIF2B5, PANK2, CNPY4, TM7SF2, FLCN, RELCH, MADD, CA4, IQGAP1, MPZL1, PPTC7, MPI, RSU1, CDC37L1

Column: pnas.2425537122.sapp.pdf-4-STX1A
Genes (45): FOLH1, TMEM179B, BTN2A1, WDR48, PTK2B, LRIG1, RASA2, PLPP6, ELP1, TRAP1, ADA, UFSP2, MKRN1, RFT1, STEAP2, HSD17B4, IFIT5, HCLS1, HINT2, SMCR8, RDH11, TMEM94, COG6, NIPSNAP2, EPM2A, VWA7, NADK2, KLHL3, VAMP1, VPS50, SNAP47, PYGB, DUSP19, SUMF2, GOSR2, GART, RRAS2, MAPRE1, ALKBH4, FAIM2, COQ9, COX15, RRP12, LEMD2, SDF4

Column: pnas.2425537122.sapp.pdf-5-CBR3
Genes (45): FLAD1, MAP1LC3A, EIF2B3, CD53, NRP1, OPALIN, NAGK, UQCC6, FAM131B, ARHGAP12, SIRAL1, HOOK1, CPNE4, INPP4A, ERAP2, SNCG, PAICS, SLC25A12, MYO18A, PTRH1, NSUN2, PIP5KL1, ASAP2, KCNJ9, TFAM, ARNT2, GPC5, EPG5, ARHGEF25, SFXN4, NFXL1, DEPTOR, AGPS, RALB, PDK1, SEPTIN4, PSMD9, SELENBP1, CCS, NUBPL, IGSF21, PDXDC1, DEPDC5, APPL2, FAM177A1

Column: pnas.2425537122.sapp.pdf-6-MCCC1
Genes (45): GALT, SLC25A32, TMEM150C, NFU1, ACTN2, ABHD6, SPRED1, IQCB1, THRAP3, GLRA3, HDDC2, DGKA, PLCD3, TMTC4, TRIM65, CENPV, PMPCB, PPM1F, CYB561, CTPS1, CNTN2, MMUT, ANGEL1, RCN1, APIP, NNT, ENPP4, AAK1, QPRT, STAT6, TATDN3, ANXA6, SLC4A8, LRPPRC, EIF2AK4, TPD52L2, RAB40C, LANCL1, NHERF2, CYB5R1, NT5C, TAPT1, DLD, DDAH1, NME7

Column: pnas.2425537122.sapp.pdf-7-APOL2
Genes (44): LSP1, NT5C1A, RHPN2, ACOT8, ABHD12, RPE, FAS, PSAT1, ARMC10, TYK2, SELENOO, NAXD, BLVRB, COG7, ICA1, LUZP1, VWA1, GSTM3, ADHFE1, SDHA, PHYHD1, B3GAT3, ACAD9, ANKRD36C, PCYT1A, CYB5R2, ADGRG1, ESYT2, HBS1L, PSMB4, TPD52, TBCC, IDUA, HARS2, SAT2, SMUG1, AKR1C3, PDE4C, RABGGTB, MEAK7, SOD2, ENO1, LRRC57, CPS1

Column: pnas.2425537122.sapp.pdf-8-ADPRHL1
Genes (45): BID, ROCK2, NUCB2, CD200, P4HB, TFB1M, ALG11, DIPK1A, ERAP1, PRKG1, MCAT, NEK1, ARL2BP, LIPT2, PARL, CSTB, SACM1L, STMN4, ARHGAP25, BLMH, STXBP6, LHPP, LYZ, CPT2, EPHB2, DGLUCY, NDUFS1, NUB1, PPAT, CRELD2, EFNA3, LIG3, QPCT, PLA2G4C, RPS9, ECI1, ATL3, SMCHD1, PNPO, CBR1, RAB8A, TK2, RHOT2, ATG2B, AVEN

Column: pnas.2425537122.sapp.pdf-9-ACAP2
Genes (45): COX17, THBS4, SGIP1, CDC42BPA, DBNL, ENDOD1, CRACDL, CNNM2, ACOT13, ASPH, RDX, MTPAP, DPP7, CD14, DNM3, NAPB, MRM3, TTC38, NDUFB2, TMEM51, ALG5, COQ5, FTSJ3, UAP1L1, TXNL4A, CDH19, NDUFAF1, LRRC40, EARS2, GRN, ETFB, TEX264, ALAD, AGL, ACSS1, IMPA1, CRYL1, L2HGDH, DCC, PDLIM2, PDLIM5, CHCHD6, UQCC2, TMEM65, MAP2K2

Column: pnas.2425537122.sapp.pdf-10-THUMPD3
Genes (45): SLC7A8, GLUD1, GGA3, MLF1, CHKB, SLC25A22, PFKP, OPA3, STX2, DUT, BCL2L13, ERCC2, ETHE1, SND1, DIP2B, LNPEP, FARSB, PGS1, GDAP1, NRIP2, SCRN3, PTGR2, GFM2, STX4, MSMO1, C9orf78, VWA5A, DHRS7, MPPED2, LXN, ADH5, SEC14L2, GAK, GOPC, PPID, ADO, NPEPL1, GDI2, NOSTRIN, BCS1L, EGFR, ANO5, TECPR1, HEMK2, LPCAT2

Column: pnas.2425537122.sapp.pdf-11-SNUPN
Genes (45): PPP3CC, EPN2, LIMK1, DSTYK, TXNRD1, REXO2, GALM, SOD3, AAGAB, HIBADH, YWHAB, ACSF3, AKAP12, PON1, MVD, OPA1, CHORDC1, ITGA6, HMBS, CWF19L1, ALDH2, MLYCD, DNAAF9, MRS2, GYS1, TSTD1, ERO1A, DHRS4, PPCDC, RILPL1, GSKIP, MKRN2, AP4E1, MTFMT, NECTIN1, ARHGAP32, SQOR, ANPEP, TRAPPC5, RASA4B, RECQL, CCDC127, KCNK15, AFG1L, NUDT12

Column: pnas.2425537122.sapp.pdf-12-SUSD5
Genes (45): SLC25A24, FER, PRKCB, MGST1, S100A4, C2CD2L, CPNE2, IGFBP2, APRT, KYAT1, SAMM50, CYP7B1, RAB3B, THG1L, SCYL1, LMCD1, COQ7, RPL13, DPP10, SIK3, SDR39U1, GLRX5, CTBS, RETREG2, PRDX3, CTSD, FBP1, CRYBG3, ADPGK, FHIP2B, NUDCD1, WASHC2C, GMFB, NT5C3A, KATNAL1, DOCK7, ACYP1, GLRX, UMPS, ARSA, LONP1, MBOAT7, UPF3A, CAMK1G, DPP3

Column: pnas.2425537122.sapp.pdf-13-COA6
Genes (45): PKIB, AIFM3, DCUN1D1, MIX23, SIRPA, EPHX2, FASTKD4, LGALS3, NRSN1, ALDH18A1, KALRN, SIRT3, TMEM143, STK39, MELTF, TELO2, LIMS1, ACADS, GPNMB, NAPRT, TKT, ADD1, HMGCLL1, ACAD11, MICU1, PDK2, CORO7, ETNPPL, FTO, ACAA1, MMS19, SENP8, TMEM120A, OSGEP, RARRES2, WDR41, RAB5B, TNFAIP2, GCAT, TRPM3, ABHD11, FNDC3A, HSP90B1, EGLN1, DIAPH1

Column: pnas.2425537122.sapp.pdf-14-GSTP1
Genes (45): GAN, SCRN2, QNG1, BLTP3B, TSPAN14, NANS, DAGLB, GGH, ETFRF1, NME1, GABRB1, NSF, HEBP1, TFG, MAPK10, WWOX, CYB5R3, RCHY1, CRTAC1, EPB41L2, NOP9, TNC, SNX5, XRCC1, KCNAB2, CCDC136, FBLN7, SURF1, NCAM2, OSCP1, RIGI, SAMHD1, UBE2F, ZFYVE1, MTERF4, YES1, PUSL1, RIPK2, DDT, ALG1, TMEM106B, SLC25A29, AP3B2, PLEKHA6, MTG2

Column: pnas.2425537122.sapp.pdf-15-NDUFB9
Genes (45): ETFDH, GRAMD2B, ABCA5, BAIAP3, TBCB, RAB29, APOH, SCN4B, CAPG, IFT27, LCMT1, CEP41, LIAS, INPP5D, CRPPA, EEF1AKMT1, RTN3, EFHD2, RPA2, NDUFAF2, BHMT, FAM221A, SGSH, VASN, KCTD8, CYBC1, PPIL3, TMEM230, BTN3A3, FABP3, SARM1, GMPS, PENK, RWDD2B, SERGEF, BDH1, ACADVL, COX20, RCSD1, CACNA2D3, TRIM4, SKIC8, ACSF2, UROS, PLEKHG3

Column: pnas.2425537122.sapp.pdf-16-ATAD1
Genes (44): ADK, DGKQ, ISLR2, BCAN, TOM1L2, HOMER2, FAM151B, MRPL10, LRP1B, GBA2, RAB37, KSR1, CNDP2, HSPA13, RINT1, CORO2A, COX7A2L, NAAA, SVIP, FAM234A, ZC3HAV1, RIPOR1, CDH6, WASHC4, PGD, FBXO6, CHMP1A, FUCA2, AP5M1, NT5C3B, CYBRD1, TMED8, CAMKK1, PPP1R16A, COMT, ACO1, BOLA1, COA7, PLEKHA2, NFX1, ACY3, UGDH, PDPR, SLC1A4

Column: pnas.2425537122.sapp.pdf-17-CANX
Genes (45): PRKN, PACSIN3, PPA2, SLC25A13, SYNE1, GCA, PLD1, ISLR, RAB3GAP2, KCTD5, MCTP1, SCP2, AGPAT3, FAIM, RAB3IP, SORCS1, CAPN2, NT5E, REEP6, UQCR10, GOT2, KIF21B, MTRR, MESD, GMPR, PGGT1B, DOCK9, ACADM, PIP5K1B, HDDC3, TUBA8, MTIF2, AACS, LDAH, LYPLAL1, CEMIP2, AS3MT, PPP2R5B, GSTM4, VPS13A, PDE1B, FN3K, ACAD8, SYNPR, CAB39L

Column: pnas.2425537122.sapp.pdf-18-HSD17B11
Genes (45): PRTFDC1, PTER, IQSEC1, INPP5E, TTYH3, CAT, PNOC, HDHD3, ATAD3A, PLCL1, ANXA2, CAST, HDHD2, ACOX3, ELP3, SLC2A5, ABCF3, CALU, CAMLG, IFIT2, FDX2, SORD, RUVBL1, BBOX1, CFHR1, PEX6, HDGF, RMND1, ANXA11, C3orf18, VIPAS39, TBC1D4, SLC27A2, QTMAN, FDXR, H6PD, CD2AP, PDIA4, PRODH, SHD, STRN, SLC15A2, FAM171A1, RGS6, JMJD7

Column: pnas.2425537122.sapp.pdf-19-VWA8
Genes (45): CPLX1, RDH13, TUBA4A, HDHD5, MTAP, ME3, CD109, NT5C2, RNF141, PLXNA2, FAF1, NIF3L1, LIN7A, CCDC90B, PHF3, DDHD1, CA8, ITM2C, STOM, LMAN1, PLEKHB1, FRRS1L, ATP13A1, ENPP6, SLC25A10, PLSCR4, THNSL2, NIT2, ECH1, NRP2, PCK2, AMACR, TMEM141, TMEM177, PGM2, AK3, B3GLCT, ITPA, S100B, DAB2IP, LYRM9, LARS2, NME1-NME2, ARL2, THSD7A

Column: pnas.2425537122.sapp.pdf-20-TTL
Genes (44): NIT1, GPSM1, ANXA5, MECR, SNX32, SLC16A1, SPAG7, AGPAT5, SLC14A1, EHD4, ALDH7A1, CALB2, GSDME, STAM2, MTHFD1, NCEH1, CMC2, CFAP410, TPD52L1, GGPS1, ANO6, SEC24C, FLNC, GLS, SNAP91, DECR2, AARS1, MGARP, MRPL39, LMBRD1, CASP9, TRAF6, RUFY1, TIMCC, MANF, MACF1, GFUS, OXNAD1, RIOX2, MYO6, TPRG1L, ADCK1, PGM3, CD274

Column: pnas.2425537122.sapp.pdf-21-HHATL
Genes (45): TARS1, RCAN1, DBT, GMPPB, CPT1C, CTU2, MRPS27, PSMD5, LETMD1, ACTN1, HIBCH, FAM114A2, FXN, SEC23IP, TIPRL, BLVRA, HIP1R, CADPS2, AADAT, SARS2, CNTN5, CTSZ, DAAM1, ATIC, TMEM38A, HACD2, SEC23A, EFEMP1, COA4, VAPB, PAG1, GPR37L1, ADH1B, PREP, BDH2, EPDR1, ELP2, CTNND1, USP8, LYSMD1, BLTP3A, DNLZ, TRMT61B, STARD5, SYNJ2

Column: pnas.2425537122.sapp.pdf-22-RNPEP
Genes (44): FARS2, AK5, BORCS7, SCCPDH, PIK3CD, ITGAM, GNG8, AMPD3, SYNM, ADCY3, PLOD2, DCUN1D2, MSRA, NUDT16, HINT1, LACTB2, SWAP70, STBD1, NHLRC2, GM2A, XYLB, LACTB, NAPA, PON2, MYOM2, FSD1, LYN, RASGRF1, GPX1, UGT1A6, IBA57, LCLAT1, PLGRKT, CNPY2, MRE11, NOPCHAP1, GTPBP10, CZIB, PLEKHA1, CHN2, WDFY1, KIFBP, GSTO1, CCDC93

Column: pnas.2425537122.sapp.pdf-23-PAFAH1B2
Genes (45): STX8, ASL, NUDT2, DHRS1, MON1A, SH3BGRL3, SLC2A11, IGFBP7, YOD1, QDPR, SULT1A1, TRPT1, UCHL3, DLGAP2, PLXNA1, CDC16, GRID1, SNX6, BCKDHA, NQO2, TBC1D10A, MRI1, ACSL1, MIF, H1-0, MISO1, TNS3, PYROXD1, ARL3, IAH1, DNAAF10, TBC1D1, FOCAD, FAAH, PALM2AKAP2, SCRN1, CAPN5, PPL, LRRFIP1, PYGM, EXOC6B, MTMR7, PIH1D1, MAN2C1, ERICH5

Column: pnas.2425537122.sapp.pdf-24-BLOC1S2
Genes (45): GSTZ1, TAMM41, GPRIN3, AKR7A3, ORC4, TMED5, TBCD, PAM, MCUB, ZNF622, SRI, RABEPK, CHL1, SRR, NIPSNAP1, HSD17B7, CAMK2D, FPGT, MEGF9, PSMG1, TRPM4, CACNA2D2, PDCD6IP, GSTM2, DPYSL4, PTGES, TMCC2, MFSD11, CPM, MFF, RAF1, PDIA3, NUDT6, SCRG1, TBC1D9B, CTSF, SNX25, ACSS3, ALDH9A1, NUDCD2, PCYOX1L, SLC17A6, HEXD, AMPH, DCTD

Column: pnas.2425537122.sapp.pdf-25-TPPP3
Genes (45): EVI5L, PLSCR1, FGGY, TESC, CMBL, CCM2, ANXA3, RAPGEF3, GNB1L, NASP, SIDT1, CGREF1, DUSP3, SLC20A2, CTSB, SNX1, GNPDA1, ALDH4A1, DHODH, DIS3L2, PGM1, TMEM25, NUMB, SLC7A6OS, ALDH5A1, POR, DPY19L1, IDH3A, SKIC3, PAK1, TAOK3, DENND4C, HACD3, PLCB1, TSPO, PDE1A, COQ6, PLS1, THOP1, MICAL1, FKBP1A, PLCD1, CPNE3, ANO3, FAH

Column: pnas.2425537122.sapp.pdf-26-STX17
Genes (45): SESTD1, DTNBP1, CCDC6, ADSS1, DHRS7B, CISD1, HLCS, HOGA1, CYSTM1, PFAS, TBC1D22A, PAK4, JAM2, MX1, SUCLG1, CCDC92, PABPC4, C2CD2, ACOT1, HSD17B12, DGKG, ADCY9, PEPD, ABCB8, SLC33A1, ANKRD16, FAHD2B, ACAT2, LRPAP1, CPT1A, RAB8B, UBE3B, CDA, SRPRA, OSTM1, EPHX1, OXSR1, PVR, SUCLG2, SFXN5, HTATIP2, NWD2, RMDN1, CDK18, SCLY

Column: pnas.2425537122.sapp.pdf-27-EIF4E3
Genes (45): TMEM127, ZDHHC20, SGTB, NUDT14, PEBP1, GFM1, PGP, NARS2, NECAB2, SLC13A5, P2RX7, TDRKH, CRYZ, NMRK1, EXOC6, DCPS, SEC23B, NDUFAF5, BPHL, ARHGAP44, MPST, SYTL2, GREM2, RAB5A, SERPINB9, PPP2R2A, CES1, SNX15, ABCG1, VSTM2A, TATDN1, SCFD1, FDPS, MMAA, CCDC91, C2orf76, INPP1, SLC30A9, FOXRED1, TAX1BP3, DNAJB1, LPIN1, PACSIN1, CD38, SLC25A15

Column: pnas.2425537122.sapp.pdf-28-PLIN3
Genes (45): SSBP1, GCLM, LIME1, MXRA7, ENDOG, PLXND1, NOS1, UBA2, SH3GL2, AK4, TRAPPC12, NDUFAF6, C1QBP, PSMF1, RAD23B, CSE1L, TAGLN3, GRWD1, PDLIM4, NAV1, SNX16, PTPN18, TST, WARS2, PPP2R5C, PRKCA, LNPK, PANX1, DCPH1, IDH1, HTR1A, SFXN3, ERLIN1, MAPDA, ELAPOR1, PFKL, NCOA7, NIPSNAP3B, WIPF3, AKR1C1, SIRT5, MGMT, ABCB6, MYH14, LRRC8A

Column: pnas.2425537122.sapp.pdf-29-SLC6A7
Genes (45): EMILIN2, IDH2, MRPL1, IQSEC3, SYN3, SH3BGRL2, EXOG, DCXR, MAN2B2, PACSIN2, ALDH1A3, GAMT, PTPA, RBP1, OCLN, CCDC32, MTARC1, NUP210, GRHPR, SPARCL1, GSTM5, TECPR2, PHGDH, EFR3A, DHTKD1, SV2C, PCP4L1, HRAS, GGCT, FAM185A, TRIM25, ECM1, TEFM, RRM2B, GCSH, PACS1, TMEM231, NIPA1, PRKCD, CLPB, DUS2, TMEM175, GPR180, DISP2, HBG2

Column: pnas.2425537122.sapp.pdf-30-RIC8A
Genes (45): FLOT2, MPZ, THEM4, OXLD1, GPD1L, STX6, DPYSL5, SEPTIN5, TMEM266, IDNK, SRSF9, PNKD, CD82, S100A1, PMM2, LARS1, DBR1, TDRD7, ASRGL1, ALDH6A1, RRM1, S100A13, VPS4A, RAB23, C5orf22, C15orf40, NEK4, GNAZ, ESD, RPAP1, TXNDC5, GLO1, EML4, MICAL3, TMEM245, PCYOX1, PLIN4, EMB, CCDC25, YARS2, CSDC2, WIPI1, MTNAP1, TMEM70, PIP4K2A

Column: pnas.2425537122.sapp.pdf-31-IVD
Genes (45): DCAF6, MLEC, ADI1, DDX18, TMEM43, PLEKHO2, SPR, FRMD5, PIN1, GCDH, PLD2, CHMP3, OLA1, ALG8, KYAT3, FAHD1, CRYZL1, PTPRA, MRPL9, MIPEP, HSDL2, NT5DC3, PLCG1, ITGA1, PAWR, HSCB, ATP13A2, ODR4, STAMBP, FECH, DNAJA4, CDS1, TAC1, PPIL1, TXNRD3, CPNE8, PTPRJ, PPOX, IRAG2, ABCA8, SMIM12, ADSS2, RLBP1, RBBP9, MMAB

Column: pnas.2425537122.sapp.pdf-32-TIMM44
Genes (44): ZMPSTE24, ANKMY2, GFRA1, NUDT15, SAMD4A, UFL1, SUSD2, CLN5, SLC12A6, SERPINB8, ENTPD2, COX11, CERS4, TTC19, KRR1, TMCC3, NTM, IGLON5, C2orf69, GDAP2, MOGS, UNC45A, FNBP1, PLEKHM2, SEPTIN3, MOCS1, SH3PXD2B, DLG1, EML1, PARS2, ATE1, NKIRAS1, ARHGAP21, LYRM4, RANBP6, TPBG, TGOLN2, SORBS3, PSEN1, EPS8, CLGN, PLCXD3, PLEKHF2, MTHFD1L

Column: pnas.2425537122.sapp.pdf-33-NUAK1
Genes (45): RFK, PAPLN, ARHGEF37, RASA1, FARP2, NUDT19, CHGB, CPPED1, NPM2, MPP7, PITRM1, ASPHD1, PNMA8B, ERC1, ARMC6, XRCC6, ABHD10, GUCY1A1, TRNT1, TSLIG3C, FAM162B, MAP6, PI16, MRAS, PNP, TIMM21, LGALS8, MSTO1, HAAO, LYRM2, CAPRIN1, UVRAG, CST3, ARL6IP5, QRSL1, CCZ1B, TMEM109, MCEE, FSD1L, ALDH1B1, SDSL, EML2, NMRAL1, DCK, METTL26

Column: pnas.2425537122.sapp.pdf-34-CPVL
Genes (45): ME1, EFCAB7, STING1, ALKBH7, GAS2L1, KCTD10, CARHSP1, NUDT5, CAND2, CRK, WDR17, SLC6A17, RAB3C, FLNB, EOGT, ARAP2, PDF, AKR7A2, LAMC1, TBC1D13, LMO7, TMEM229A, ETFA, POMGNT2, GNA12, BKGD, CARS2, KBTBD3, GDPD1, ARSB, HINT3, TRMT11, ASS1, PPIH, RHBDF1, TMEM33, TP53I3, NFAT5, CACNA2D1, TRPV2, LYPLA2, SLC16A7, HEBP2, ACAA2, PCMT1

Column: pnas.2425537122.sapp.pdf-35-RMDN3
Genes (45): ECI2, HEXB, RELL1, LY6H, CYP4F11, MDP1, KCTD21, TANGO2, COLGALT2, WIPF1, PGAM5, CAMKK2, LMOD1, COQ3, L3HYPDH, EEFSEC, GNAQ, C19orf53, CMPK1, ARHGEF10, SLC25A19, SNPH, MIMS2, CYP4X1, PTGR1, PGM2L1, GPX4, MTARC2, PBLD, STON2, TBC1D15, ECHS1, PGAM2, MYCBP, TSPAN2, ACBD5, IRAG1, NTPCR, UBQLN4, MBLAC2, HACL1, THTPA, UROD, EHD1, SBF1

Column: pnas.2425537122.sapp.pdf-36-PISD
Genes (45): PNPLA7, COA1, HACL2, ISOC2, ALPL, STXBP5L, ACE, COPS7B, RETSAT, SCO2, FBXO22, CBR4, CA14, CLCC1, TPP1, SHPK, PRDX1, DNAJC10, PAM16, NMNAT3, AAMDC, ANKRD29, GSTT2B, AP3D1, PTGFRN, NQO1, CPNE1, SARDH, GFER, WDSUB1, SRA1, VPS13C, ABCG2, DNAJC6, TTLL12, MTHFS, HTT, NUDCD3, ACTR1B, HARS1, APMAP, FASTKD5, NAP1L4, GAA, SCAMP5

Column: pnas.2425537122.sapp.pdf-37-KHK
Genes (45): FN3KRP, PPA1, NENF, RABEP1, AKR1A1, AARS2, ACOT4, KIAA1549, RTF2, ADSL, ACP6, TSPAN9, RPA3, GOLGA3, NLRX1, SSTR2, SLK, SAA2, ANKLE2, MDH2, UBXN2B, SLC5A6, GPT, DNAL1, CNTNAP3, LSS, GSS, CDS2, MON1B, COMTD1, ART3, IST1, CTSH, BORCS5, MAP1LC3B, RIDA, AP2A2, DCAKD, DGUOK, PRORP, NAXE, GUF1, CPOX, AMZ2, NID2

Column: pnas.2425537122.sapp.pdf-38-ROBO1
Genes (44): FARP1, DARS2, TXNDC17, HYI, PYCR3, OMG, ACADSB, RAB27B, TBC1D5, MAP1S, PRPSAP1, DUSP23, OSBP2, PSPH, CLYBL, PPP1R14C, ATP1B3, DNM1, GLRX3, HADH, TPMT, SLC39A12, ATP5PO, CRYM, DECR1, CHMP4A, ISOC1, CXADR, PPP1R3G, DIP2A, DPH1, CDH13, CRAT, RANGAP1, MTRF1L, ISYNA1, PTGR3, VPS36, FSCN1, BNIP1, PLCB3, GSTM1, ABCC8, ACP1

Column: pnas.2425537122.sapp.pdf-39-KDELC2
Genes (45): SLC24A4, HNMT, DNAJC11, AKR1B1, ATG7, ACOT11, SDHAF4, BCAT1, PDXK, SLC41A3, HAGH, CLPP, CARS1, ASAH1, SERAC1, CALCOCO1, PFKM, PCNT, INPP4B, CTNNAL1, GANAB, TARS3, UCKL1, ARMC9, DYSF, SPATA20, PAAF1, MYORG, RASAL1, GDE1, TSPAN15, LPA, STAU1, NDUFA6, RWDD1, DPCD, FABP1, PRMT3, LSM6, TPP2, SPRYD4, SNX19, BPNT1, TAB1, MOXD1

Column: pnas.2425537122.sapp.pdf-40-EIF2A
Genes (16): SYNPO2, RAPH1, ATG4B, CISD2, SEMA4D, HSP90AB1, D2HGDH, TIMM9, FCSK, AQP11, AFDN, DMAC2L, CHRM3, NXN, DTYMK, ADAM10

Column: pnas.2425537122.sapp.pdf-41-Unnamed_2
Genes (59): TAPBP, HLA-DQA2, CFB, TYMP, CCN5, CASP3, MICA, PLEK, FCRLB, TAPBPL, MMP13, ARHGAP1, HP, TNFRSF1A, MLN, CCDC126, NCR3, CR1, TCN1, C2, CD55, WARS1, HSPA1A, UBASH3B, MAPK3, JAM3, CNRIP1, ST3GAL6, CD58, TNFSF12, CD274, COL11A2, ARFIP1, TLR1, SIRPG, AGER, PGLYRP1, CD5L, KYNU, C1QL1, AHSG, ATXN3, ATF6B, IL17B, CXCL11, FCRL4, CD59, FCRL3, MMP10, CBR3, SMPDL3A, IDUA, FCRL1, STAT3, IL2RA, CXCL12, PFKM, BCAT2, MMP9

Column: pnas.2425537122.sapp.pdf-41-Unnamed_3
Genes (33): CD55, FCRLB, MAPK3, CD5L, KYNU, MMP10, FCRL3, SMPDL3A, MMP9, STAT3, C1QL1, CXCL11, ATF6B, SIRPG, AGER, PGLYRP1, TAPBP, CD59, ATXN3, FCRL1, IL17B, FCRL4, MMP13, JAM3, C2, NCR3, BCAT2, MRS2, MICA, TNFSF12, TLR1, IDUA, PLEK

Column: pnas.2425537122.sapp.pdf-42-PLTP
Genes (40): TMED2, UBLCP1, ALPG, MICB, IL18R1, IL6R, DDAH1, TNXB, ACP6, CA6, TFF1, APOM, PCDH10, ENO3, ERAP2, HSP90B1, AIF1, GDI2, CRYZ, MDGA1, SMOC2, IL1RN, EFNB2, TSTD1, DPP7, SLAMF6, ENPP6, TNFSF8, ANGPTL3, EPHA4, EFEMP1, CXCL10, DARS1, DLL1, SERPINA4, CST3, ALPP, TIMP4, POGLUT1, CPM

Column: pnas.2425537122.sapp.pdf-43-Gene
Genes (44): ST3GAL6, HSP90B1, DPP7, CXCL11, IL6R, SMPDL3A, CCDC126, ATXN3, ARHGAP1, HP, CST3, CD274, KYNU, FCRLB, ERAP2, PGLYRP1, CD59, MMP13, SIRPG, IDUA, FCRL3, SERPINA4, ANGPTL3, CASP3, AHSG, PLEK, TNFRSF1A, CCN5, TIMP4, ARFIP1, TCN1, CBR3, TNFSF12, CR1, PFKM, WARS1, MAPK3, TYMP, UBASH3B, CXCL12, STAT3, CD55, IL17B, JAM3

Column: pnas.2425537122.sapp.pdf-44-CA6
Genes (46): TNFSF8, CPM, C2, ENO3, FCRL4, TAPBPL, EFEMP1, ACP6, AIF1, UBLCP1, MICA, EPHA4, TSTD1, SMOC2, SLAMF6, IL2RA, TLR1, IL1RN, FCRL1, CD58, BCAT2, IL18R1, EFNB2, POGLUT1, CNRIP1, TMED2, CXCL10, CD5L, DLL1, MMP9, C1QL1, MLN, MMP10, NCR3, PLTP, MDGA1, HSPA1A, TFF1, PCDH10, DDAH1, DARS1, ENPP6, ALPP, ALPG, CRYZ, TAPBP

Column: pnas.2425537122.sapp.pdf-44-Carbonic_anhydrase_6
Genes (26): BCAT2, AIF1, MMP9, TMED2, PLTP, NCR3, DDAH1, EFEMP1, FCRL4, MMP10, EPHA4, IL6R, MDGA1, CXCL10, TAPBP, EFNB2, ENPP6, TFF1, CD5L, TLR1, C2, DLL1, C1QL1, SMOC2, MICA, FCRL1

Column: pnas.2425537122.sapp.pdf-45-GDI2
Genes (8): APOM, AGER, ATF6B, MICB, CFB, COL11A2, TNXB, HLA-DQA2

Column: pnas.2425537122.sapp.pdf-46-Unnamed_0; pnas.2425537122.sapp.pdf-46-Unnamed_2
Genes (41): RNH1, ERAP2, DDAH1, DDAH2, ZC2HC1A, TRIM65, ABCB9, FOLH1, IFIT5, FAM120B, TSFM, ASAP3, NIPSNAP2, GALC, ACOT7, RFT1, HLA-B, TXN, CORO1C, PANK4, CA4, POGLUT1, DOC2A, ARB2A, GLB1, TRAF3, MTHFR, AUH, SHMT1, GIMAP4, MADD, HMGCL, TRAP1, MBLAC1, TTC5, LZTFL1, QPRT, ICA1L, TREX1, PANK2, PLPP6

Column: pnas.2425537122.sapp.pdf-47-ENSG00000170017; pnas.2425537122.sapp.pdf-47-ALCAM
Genes (43): TFAM, ALKBH4, DUSP19, BTN2A1, FAM131B, ANXA6, SNCG, COQ9, CARMIL1, MCCC1, ARHGEF25, ADA, SLC25A12, APIP, SELENBP1, NME7, MMUT, CLIP2, NFXL1, PYGB, GDPGP1, CBR3, PSMD9, ULK3, GART, PIP5KL1, SFXN4, TATDN3, SNAP47, SLC25A32, MKRN1, RASA2, ALDH16A1, ENPP4, DEPTOR, WARS1, MPI, KCNJ9, ASAP2, HSD17B4, HINT2, CYB561, LEMD2

Column: pnas.2425537122.sapp.pdf-48-AAK1
Genes (43): FLCN, FYCO1, VPS50, FLAD1, EPM2A, FAIM2, CCS, FAM177A1, DEPDC5, AGPS, GPC5, CNTN2, GALT, GLRA3, GTF3C3, GOSR2, CAMK2G, DGKA, EVI5, CDC42BPB, SIRAL1, CENPV, CD53, CYB5R1, FUCA1, COX15, CHI3L1, COG6, DLD, CDC37L1, ARNT2, ARHGAP12, CNPY4, CPNE4, ECHDC1, UQCC6, EIF2B5, EIF2B3, ACLY, GNB1, EPG5, APPL2, CARM1

Column: pnas.2425537122.sapp.pdf-49-HCLS1
Genes (43): NFU1, MPZL1, IQGAP1, LRP4, NSUN2, KLHL3, MAP1LC3A, LMAN2, NRP1, PPTC7, LRIG1, PDXDC1, PDE2A, ORAI2, PARP10, HOOK1, PSMB9, OPALIN, PDK1, PAICS, NADK2, NT5C, RELCH, PIK3IP1, IGSF21, MYO18A, INPP4A, PPM1F, OSBPL11, MERTK, TMEM94, PMPCB, LANCL1, PTRH1, ELP1, NAGK, PLCD3, PREX1, PTK2B, LLGL1, NUBPL, MAPRE1, PTPMT1

Column: pnas.2425537122.sapp.pdf-50-RAB24
Genes (38): TMTC4, UFSP2, SLC7A6, TPD52L2, SLC4A8, TMEM132A, RRAS2, TYW5, SCGN, TMEM150C, SSH1, VAT1L, RALB, WBP2, ATP23, TAPT1, STX1A, RSU1, TM7SF2, HLA-DRB1, VKORC1, TMEM179B, VAMP1, RRP12, TMA7, SDF4, SBF2, SLC44A2, RHOQ, VWA7, WDR48, SMCR8, STEAP2, RAB40C, RDH11, SEPTIN4, SUMF2, SKIC2

Column: pnas.2425537122.sapp.pdf-51-Gene
Genes (35): TRIM65, RNH1, ZC2HC1A, MERTK, MADD, PARP10, HMGCL, SHMT1, HLA-B, LRP4, NIPSNAP2, TSFM, CARM1, WARS1, LZTFL1, PANK2, FAM120B, QPRT, CA4, TMEM132A, PREX1, POGLUT1, GIMAP4, DOC2A, EVI5, LLGL1, MBLAC1, TRAF3, MTHFR, ACOT7, RRP12, AUH, RAB24, ICA1L, ABCB9

Column: pnas.2425537122.sapp.pdf-52-IQGAP1
Genes (38): STX1A, ASAP3, FOLH1, RRAS2, RASA2, PTPMT1, SDF4, CAMK2G, HCLS1, ALCAM, VAMP1, ACLY, SCGN, GLB1, FLCN, CDC42BPB, CORO1C, EPG5, HLA-DRB1, PIK3IP1, TXN, EIF2B3, ARB2A, TREX1, ATP23, RFT1, COX15, IFIT5, NFU1, TYW5, WBP2, HSD17B4, PLPP6, DLD, LMAN2, TTC5, SUMF2, RSU1

Column: pnas.2425537122.sapp.pdf-53-CDC37L1
Genes (38): HINT2, COG6, MKRN1, GNB1, PDE2A, ALKBH4, TRAP1, CNTN2, SFXN4, ERAP2, COQ9, WDR48, NFXL1, FUCA1, RELCH, SLC44A2, TATDN3, ULK3, TFAM, SBF2, KCNJ9, VKORC1, CBR3, GART, FAM131B, ENPP4, UQCC6, DUSP19, TMEM94, CYB561, PPTC7, DEPTOR, CNPY4, MPI, ARNT2, ANXA6, VPS50, TMA7

Column: pnas.2425537122.sapp.pdf-54-CPNE4
Genes (38): SLC4A8, RHOQ, FYCO1, PSMD9, MMUT, CLIP2, NME7, PYGB, GTF3C3, DGKA, SNCG, ARHGAP12, ORAI2, PPM1F, GPC5, CARMIL1, SLC25A32, SELENBP1, APIP, ADA, DEPDC5, ELP1, PSMB9, LANCL1, MAPRE1, PIP5KL1, CENPV, INPP4A, RALB, CD53, MAP1LC3A, GALC, SLC25A12, SKIC2, SMCR8, MCCC1, PDK1, TPD52L2

Column: pnas.2425537122.sapp.pdf-55-NSUN2
Genes (38): AGPS, FAIM2, PAICS, ASAP2, NAGK, EIF2B5, UFSP2, GALT, IGSF21, KLHL3, GOSR2, VWA7, EPM2A, TM7SF2, CCS, OPALIN, NUBPL, PLCD3, RAB40C, MPZL1, PMPCB, LRIG1, SSH1, SLC7A6, OSBPL11, NADK2, TMTC4, VAT1L, CHI3L1, STEAP2, SNAP47, NRP1, TAPT1, SIRAL1, APPL2, AAK1, RDH11, FAM177A1

Column: pnas.2425537122.sapp.pdf-56-ECHDC1
Genes (20): PANK4, ALDH16A1, HOOK1, PDXDC1, CYB5R1, TMEM150C, DDAH2, GLRA3, PTRH1, LEMD2, ARHGEF25, BTN2A1, TMEM179B, PTK2B, NT5C, FLAD1, GDPGP1, SEPTIN4, DDAH1, MYO18A

Column: pnas.2425537122.sapp.pdf-57-Unnamed_0
Genes (18): TSFM, FAM120B, HLA-B, CD59, WARS1, MTHFR, IDUA, AUH, TYMP, ARHGAP1, ZC2HC1A, FCRL3, TRAF3, CR1, HMGCL, TNFRSF1A, PGLYRP1, ICA1L

Column: pnas.2425537122.sapp.pdf-58-Gene; pnas.2425537122.sapp.pdf-78-Unnamed_0
Genes (9): IDUA, FCRL3, ARHGAP1, CR1, CD59, TNFRSF1A, WARS1, PGLYRP1, TYMP

Column: pnas.2425537122.sapp.pdf-59-Unnamed_1; pnas.2425537122.sapp.pdf-59-Unnamed_4
Genes (5): CR1, PGLYRP1, IDUA, TYMP, FCRL3

Column: pnas.2425537122.sapp.pdf-60-Unnamed_1; pnas.2425537122.sapp.pdf-79-Unnamed_0
Genes (9): ZC2HC1A, HLA-B, ICA1L, TSFM, MTHFR, FAM120B, AUH, HMGCL, TRAF3

Column: pnas.2425537122.sapp.pdf-76-RELA
Genes (5): FCGR3B, C1R, FCGR3A, IFNAR1, HLA-DRB1

Column: pnas.2425537122.sapp.pdf-110-Unnamed_1
Genes (37): STAT3, TNFRSF1A, CD274, TAPBPL, CXCL11, CBR3, PGLYRP1, HP, IL2RA, ARHGAP1, PFKM, ARFIP1, SMPDL3A, CR1, CD59, CASP3, FCRL3, CCDC126, TYMP, ST3GAL6, TCN1, WARS1, TNFSF12, ATXN3, AHSG, FCRL4, MMP13, TLR1, CCN5, C1QL1, KYNU, BCAT2, MMP10, JAM3, IDUA, CXCL12, CD58

Column: pnas.2425537122.sapp.pdf-111-Unnamed_1; pnas.2425537122.sapp.pdf-111-Unnamed_4
Genes (10): TAPBPL, PGLYRP1, IDUA, ARFIP1, FCRL3, HP, CCDC126, CASP3, CR1, TYMP

Column: pnas.2425537122.sapp.pdf-112-Unnamed_2
Genes (41): TREX1, FOLH1, HLA-B, MTHFR, IFIT5, ERAP2, MBLAC1, RNH1, SHMT1, HMGCL, TRAF3, SFXN4, MADD, ULK3, LZTFL1, ANXA6, TRIM65, CA4, QPRT, GIMAP4, TXN, PANK2, ZC2HC1A, CBR3, ENPP4, DOC2A, AUH, ASAP3, RFT1, ARB2A, TTC5, TSFM, CORO1C, ABCB9, PLPP6, TRAP1, ACOT7, ICA1L, WARS1, ALCAM, FAM120B

Column: pnas.2425537122.sapp.pdf-113-Unnamed_1; pnas.2425537122.sapp.pdf-113-Unnamed_3; pnas.2425537122.sapp.pdf-113-Unnamed_5
Genes (14): AUH, ERAP2, TRIM65, ENPP4, CBR3, RNH1, ANXA6, TTC5, TRAF3, HMGCL, WARS1, ASAP3, CORO1C, RFT1

Column: pnas.2425537122.sapp.pdf-115-FCGR3B
Genes (10): FCGR2B, C1QB, C1R, RRM2B, FCGR3B, FCGR1A, C1QA, FCGR2A, PNP, FCGR3A

Column: pnas.2425537122.sapp.pdf-115-TLR1
Genes (14): CXCL11, CD59, TNFRSF1A, CASP3, IL2RA, TYMP, CD58, CD274, C1QL1, CR1, TLR1, CXCL12, FCRL3, STAT3

Column: pnas.2425537122.sapp.pdf-116-FCGR3B
Genes (11): HDAC1, IL2RB, IL2RA, FCGR3B, RELA, ITGA4, IFNAR1, FCGR1A, KEAP1, S1PR1, HLA-DRB1

Column: pnas.2425537122.sapp.pdf-116-CD274
Genes (12): CXCL12, IL2RA, JAM3, STAT3, CXCL11, CR1, CASP3, CD58, TLR1, CD274, TNFRSF1A, FCRL3

Column: pnas.2425537122.sapp.pdf-117-FCGR1A
Genes (7): FCGR1A, DHODH, S1PR1, ITGA4, FCGR3B, ICAM1, MS4A1

Column: pnas.2425537122.sapp.pdf-117-TNFRSF1A
Genes (17): TLR1, CXCL11, CASP3, CXCL12, CR1, JAM3, HP, TNFRSF1A, FCRL3, STAT3, CD59, MMP13, IL2RA, TYMP, CD58, BCAT2, CD274

Column: pnas.2425537122.sapp.pdf-121-JAM3
Genes (6): TNFRSF1A, TAPBPL, TNFSF12, PFKM, TLR1, WARS1

Column: pnas.2425537122.sapp.pdf-121-ALCAM
Genes (6): TSFM, SHMT1, HLA-B, TRAP1, ERAP2, TRAF3

Column: pnas.2425537122.sapp.pdf-123-ARFIP1
Genes (12): RFT1, WARS1, HMGCL, RNH1, ERAP2, TRAF3, ENPP4, CORO1C, ANXA6, ASAP3, TTC5, CBR3
